Paper: PMC9434621
Gene lists read by software from the paper's tables and supplementary files (Rummagene). Names were converted to human gene symbols, whatever the organism studied; row order is not kept.

Column: ao2c03600.nxml--compound_IDs_name
Caption: His94, Thr199, and Leu198 contribute to the overall binding via van der Waals interactions (**Table 1**)  Docking Results for Isoxazole Derivatives against CA Protein as Well as Per-residue Contribution Factor Estimated from 2D and 3D Interaction PatternsAC1AC2AC3AC4AC5AC6AC7AC8AC9AC10
Genes (9): ADCY5, ADCY4, ADCY3, ADCY9, ADCY2, ADCY8, ADCY6, ADCY1, ADCY7
